Gene lists read by software from the paper's tables and supplementary files (Rummagene). Names were converted to human gene symbols, whatever the organism studied; row order is not kept.

Genes (51): OPCML CUX1 ANKHD1 PCGF3 RPAIN E2F4 SLC35F3 MAPK7 PXMP2 EMP3 PAQR9 H3C6 PANX1 WSCD2 NRN1L UQCC4 RNF13 TTC39A SF3B2 CDK2AP2 JADE1 CGN ZNF274 NTF3 SOHLH1 MED12L SGSM2 MAD2L2 RUSF1 KCNA1 BFSP2 KRT19 LGI4 SMOC1 CAPN9 SPRY1 SLC34A3 ATP23 LDAF1 CAMTA1 SLC45A1 PCDHAC2 TRIM27 NPAP1 PGAM5 WDR81 FGF9 ADAD1 SLC67A2 PLXNA2 KIAA0319L
Column: mmc1.docx-1-Gene_name
Caption: Multimedia component 1

Genes (114): TTC38 HRH1 CRTAC1 NUDT12 RD3 COL9A3 LTB4R2 SNU13 MATN4 PRSS57 FRMD4A PDE10A TBPL2 ZNF274 ARHGEF10 PNLDC1 GSG1 ZNF385A FAM110C ASCL2 HLA-DRB5 PLEC TJP1 HS6ST1 DFFB WWP2 AKAP10 SLC38A4 ATP6V1B1 SOX1 POFUT4 GTF2F2 SIGLECL1 UNG DCPS RBFOX1 ZNF407 LRRC15 FOXO1 PRSS36 VWA5B2 SPRED2 SLC24A4 LNX2 USP29 CDH9 FMNL1 GDF1 TLR6 MAP4 TMEM232 ENDOV IL36R TTC7B COL11A1 TP53INP1 SPRY1 PRDM8 SEMA6A PIWIL2 TBX3 SH3PXD2A BAK1 RPTOR INPP5A WSCD2 SPC24 RFPL2 NUP54 PRR19 OPCML PGBD5 PPP2R2A UBR7 FBN2 UCN CCDC185 TNRC6C ADAMTS2 GET1 SNAI3 FTO TPCN2 HTR2A DUSP22 PEBP4 CD2BP2 LYPD6 BRDT ADM5 GORASP2 EXOC3L2 OPRD1 GNMT DCSTAMP EGR2 ZFP36L2 MGAT4C ZNF837 NBPF20 NICN1 SMAD3 AGRN SPON2 RAD54L H1-1 TEF MN1 CACNG6 ADAMTS16 PHGDH GPX6 WDR1 MGMT
Column: mmc1.docx-3-DMRcate_4; mmc1.docx-3-ENmix-combp_4
Caption: Multimedia component 1

Paper: PMC9760568
